Paper: PMC10318862
Gene lists read by software from the paper's tables and supplementary files (Rummagene). Names were converted to human gene symbols, whatever the organism studied; row order is not kept.

Column: sbad002_suppl_supplementary_material.docx-0-Gene; sbad002_suppl_supplementary_material.docx-2-Genes_identified_by_SMR
Caption: in excitatory neurons identified the largest number of schizophrenia risk genes (figure 1 and **Supplementary table S1**)  Click here for additional data file
Genes (52): ABCB9 ACTR1B ADAM10 AP2A2 ARL17B ARL3 ASPHD1 CCDC122 CCDC92 CDIP1 CERS5 CKB CYP7B1 DDHD2 DNPH1 EIF2B4 FAM114A2 FES FOXN2 GATAD2A GLT8D1 GNL3 KANSL1 KCTD13 LRRC37A LRRC37A2 MAPK3 MAPT MARK3 MPHOSPH9 MTRFR NSF NSUN2 NT5DC2 OGFOD2 PABPC1L PAN2 PBRM1 PLCL1 PTN RCBTB1 RERE RNASEH2C SFMBT1 SLC9B1 SMDT1 SNX19 TKT TRANK1 TYW5 UQCC5 WBP2NL

Column: sbad002_suppl_supplementary_material.docx-1-Gene
Caption: in excitatory neurons identified the largest number of schizophrenia risk genes (figure 1 and **Supplementary table S1**)  Click here for additional data file
Genes (19): ADAM10 ARL17B BIN1 EGFR EPHX2 ICA1L JAZF1 KANSL1 KNOP1 LAMTOR4 LINC02210-CRHR1 LRRC37A MAPT PICALM PRSS36 RABEP1 RIN3 SNX31 TP53INP1

Column: sbad002_suppl_supplementary_material.docx-2-Genes_affected_by_rare_mutation_6
Caption: in excitatory neurons identified the largest number of schizophrenia risk genes (figure 1 and **Supplementary table S1**)  Click here for additional data file
Genes (32): AKAP11 ANKRD12 ASH1L CACNA1G CUL1 DAGLA DNM3 EIF2S3 FAM120A GRIA3 GRIN2A H1-4 HCN4 HERC1 KDM6B MAGEC1 MAGI2 NR3C2 OR4P4 PREP RB1CC1 SETD1A SLC22A11 SLF2 SP4 SRRM2 STAG1 SV2A TRIO XPO7 ZMYM2 ZNF136
